Paper: PMC13685442
Source: Rummagene, which extracts columns of genes from supplementary tables. Genes are given as human symbols even where the study used another organism, and not in the table's order.

Column: ijmsv23p3515s1.pdf-1-htr6
Genes (14): ARHGEF15, ATP5PF, BAG6, C6orf47, F10, F11, F2, F3, F5, F7, F8, F9, GPANK1, ID1
